Paper: PMC11316765
Source: Rummagene, which extracts columns of genes from supplementary tables. Genes are given as human symbols even where the study used another organism, and not in the table's order.

Column: 41467_2024_51316_MOESM4_ESM.xlsx-Figure_1-Unnamed_1
Genes (19): EPHA5 KEAP1 GNAS GRIN2A TP53 KMT2C EPHA3 LRP1B KRAS FAT3 STK11 PDGFRA SMARCA4 IL7R RBM10 SPTA1 PTPRD EGFR FAT1
